Paper: PMC8703917
Gene lists read by software from the paper's tables and supplementary files (Rummagene). Names were converted to human gene symbols, whatever the organism studied; row order is not kept.

Column: pathogens-10-01556.nxml--Sequence_Type
Caption: the ST of the reference genome, are listed in Table 2, Table 3 and **Table 4**  Sequence types of the gene cyaST1ST2ST3ST4ST5ST6ST7ST8ST9
Genes (6): CD82, DENND2B, SDCBP, MMP11, ST7, CRYBG1
